Paper: PMC5482761
Gene lists read by software from the paper's tables and supplementary files (Rummagene). Names were converted to human gene symbols, whatever the organism studied; row order is not kept.

Column: v1.xml-Table_1-Gene
Genes (16): ACLY, GNB1, GPLD1, H4C1, KCNN4, LHPP, NAMPT, NME1, NME2, NME4, NME7, PGAM1, PGAM5, PHPT1, SUCLG1, TRPV5

Column: v1.xml-Table_II-Gene
Genes (9): CA2, CA8, DPF2, FHL2, KCNN4, KSR1, PPP1CA, PPP1CB, PRUNE1
